Paper: PMC3934885
Source: Rummagene, which extracts columns of genes from supplementary tables. Genes are given as human symbols even where the study used another organism, and not in the table's order.

Column: pone.0089402.pdf-0-Name
Genes (16): TNF EDN1 TNFAIP6 ADAMTS1 KCTD12 JUN DMBX1 KRTAP19-1 CXCL8 GADD45G CCN2 FOS CXCL1 SPOCD1 KRTAP3-2 CLDN4
